Paper: PMC6334527
Gene lists read by software from the paper's tables and supplementary files (Rummagene). Names were converted to human gene symbols, whatever the organism studied; row order is not kept.

Column: BPA-28-791.nxml--Antibody
Caption: a biotin/avidin detection system as described in detail before 2, and outlined in Table **3**  Antibodies and immunocytochemistry proceduresPLPMOGCNPaseCD3CD8CD4CD20PCNAIba‐1CD68HLA‐DRp22phoxTMEM119P2RY12HC10FerritinCD206CD163iNOSCD86CD31vWF
Genes (13): CD163, CD4, CD68, CD86, CD8A, CNP, CYBA, MOG, MRC1, P2RY12, PCNA, PECAM1, TMEM119
